Paper: PMC9331514
Gene lists read by software from the paper's tables and supplementary files (Rummagene). Names were converted to human gene symbols, whatever the organism studied; row order is not kept.

Column: 12931_2022_Article_2119.nxml--Gene_symbol_gene_name; 12931_2022_Article_2119.nxml--Ensembl_ID
Caption: When comparing BUD versus control exposure, there were **4**  Top differentially expressed genes in BUD versus control and BUD + TNFα versus TNFα in NT siRNA or CEBPD siRNA cellsQ-valueBUDENSG00000049246ENSG00000136859ENSG00000135821ENSG00000120129ENSG00000189221ENSG00000196616ENSG00000166670ENSG00000157168ENSG00000174738ENSG00000136928ENSG00000163661ENSG00000119138ENSG00000196611ENSG00000125538ENSG00000073756
Genes (15): ADH1B ANGPTL2 DUSP1 GABBR2 GLUL IL1B KLF9 MAOA MMP1 MMP10 NR1D2 NRG1 PER3 PTGS2 PTX3
